Paper: PMC12203147
Source: Rummagene, which extracts columns of genes from supplementary tables. Genes are given as human symbols even where the study used another organism, and not in the table's order.

Column: RA-015-D5RA03427B.nxml-Table_4-Compd
Genes (5): C4A, C5, C3, C2, C6
